Source: Rummagene, which extracts columns of genes from supplementary tables. Genes are given as human symbols even where the study used another organism, and not in the table's order.

Genes (13): IL13 IL6 CXCL10 IL9 IL5 IL4 IL2 IL17A CCL2 IL10 IL18 CXCL1 VEGFA
Column: nihms472910.nxml--Cytokine

Paper: PMC4027975
